Paper: PMC4726092 (part 8 of 13)
Gene lists read by software from the paper's tables and supplementary files (Rummagene). Names were converted to human gene symbols, whatever the organism studied; row order is not kept.

Column: srep19429-s4.xls-ldl-go-Unnamed_25
Caption: Supplementary dataset 3
Genes (60): BICD1, ACTB, ITGA11, CACNA1D, MCOLN3, ROS1, CLN8, CCT8L2, CACNA1H, BCL11A, GRM7, SORBS1, CNR1, SESTD1, ATP2A2, KCNN4, COL11A2, ATP2B4, ARHGEF3, GRIN2D, CACNA1A, ATP8B1, COL5A1, FARP1, GRID2, ITGAL, ADD1, CDK5, PTEN, PLEKHG7, KIF18A, LPAR1, CACFD1, ADRB2, CACNG2, GRIK1, ATAD1, CHRNA1, DGAT2, ZG16, BCL2, CDH11, FOXB1, MAPKAP1, PVR, EPHB1, ATP10A, HEXB, SLC24A2, CHRNB3, AARS1, TIAM1, SLC1A2, EPHB2, ADNP, GRIN2A, GRIN3A, DLGAP1, PTPRM, KCNQ1

Column: srep19429-s4.xls-ldl-go-Unnamed_26
Caption: Supplementary dataset 3
Genes (62): CHRNB2, ADA, NMUR2, GRM3, CACNA1D, GRIN2D, GRM4, FOXB1, TRIO, AMPH, GRIN2A, GNAT3, TNS1, KCNK6, GPM6A, SYNDIG1, JAK3, RASGRF1, ITGAV, CHRNB3, POU3F2, THY1, KCNJ5, ACTG1, TIAM1, P2RX7, CNIH3, ADORA1, RTN4, GHRL, C1QTNF1, SHANK1, SLN, NPC1L1, COL9A3, PDE1C, DCC, SLC6A3, KCNQ1, PRKN, EFNA1, FGF2, ALS2, ATP8B1, C1QL1, CHRNA4, WDFY3, NR4A3, SYNGAP1, CACNG7, SPDL1, GRIK5, FGD4, GRIK1, ABCG5, DSC3, SLC3A2, GABRG3, ARHGEF37, DMPK, ITGA9, ITGB1

Column: srep19429-s4.xls-ldl-go-Unnamed_27
Caption: Supplementary dataset 3
Genes (63): ABCG5, PDGFRA, TOMM40L, ERBB4, P2RX7, GRIK2, GRIK4, VAV2, GRIN3B, KCNH8, EPHA5, PRKN, ADORA2A, COL22A1, GHSR, MTMR6, G6PC1, ITGB1, SNCA, ADNP, CACNG4, SLC26A4, RAB3IL1, CHRNB1, CLIC5, PKD2, GRM4, CNTN2, FMNL3, MYH2, MYO16, LYN, DISC1, TRAPPC4, GLRA3, WWTR1, ITGB3, CDH11, ACTN1, CDCA5, CTNND2, FKBP1B, EPHB3, CHRNB3, COL13A1, ZFYVE16, ALS2, CACNA1E, CACNA2D3, GRM2, LIMS2, ITGAX, NLGN1, PTEN, NECTIN3, RIMS2, CYP7B1, TRIO, CACNA1D, APLP2, CLN8, SCN5A, CHRM1

Column: srep19429-s4.xls-ldl-go-Unnamed_28
Caption: Supplementary dataset 3
Genes (58): CYP7B1, CACFD1, DSP, SMAD1, PLEKHG1, ARHGEF7, PDLIM5, DISC1, NDRG1, UCN, AXIN1, CACNB1, ITGA6, GRIN2D, PDE2A, GLRA3, DAB1, CDH18, ABCA1, CAMK1G, SLC1A3, TNS1, ZFYVE1, ITGAE, ITGB2, SYNDIG1, EHD1, GRIK1, IGF1, GRIA2, SCARB1, BCR, SCARF1, PLCB2, LRPPRC, GFAP, CDH11, FARP1, DYRK4, CACNB2, LAMB3, SLC3A2, GRIN2A, PODXL, AARS1, P2RX7, DCC, CHRND, ERBB4, FGF2, VLDLR, SRI, GLP1R, MAPK8IP2, ADORA2A, IGF2, KCNA1, COL1A1

Column: srep19429-s4.xls-ldl-go-Unnamed_29
Caption: Supplementary dataset 3
Genes (62): ITGA2B, ANO4, IPO7, VLDLR, CDHR1, KCNV2, CDK5, EDN1, ITGA8, RIT2, PLCB4, LIMS2, XYLT1, PDGFRB, MCF2L2, CACNA2D3, ABCG5, HRC, HTR1B, TNR, CACNA1E, PRKCI, CHRM1, SCN5A, CLU, HTR3A, DVL1, PLEKHA4, GRIK1, CD226, GMIP, SYNGAP1, MIB1, GRM5, CHRNA4, ERBB4, COL8A1, DAB1, THBS2, CACNA1A, SLC6A4, PDGFB, SOAT1, SCRIB, HOXD10, SCARA3, EGFR, LRRK2, KLF7, P2RX7, GRIN2C, ANKS1B, CDH6, CACNA1G, MGAM, GIGYF2, RAPGEF5, ATP2B4, GABRA2, RASGRF1, ITGAV, PSEN1

Column: srep19429-s4.xls-ldl-go-Unnamed_30
Caption: Supplementary dataset 3
Genes (61): NUMB, DOCK10, CDH18, XYLT1, SHANK1, CHRNA9, KALRN, RAPGEF4, AVPR1A, TNR, FGB, KCNQ4, VAV2, GRIK1, COL16A1, CDH9, HTT, GHSR, FGF2, DLG4, PPP1R9A, RIMS1, ATP2A1, GFAP, GPIHBP1, GRIN3B, DRD1, KCNK6, CACNA2D3, MACF1, SLC7A11, DIAPH3, CACNA2D1, CACNA1E, MYO7B, LAD1, TGFB1, GABRA2, EPHB2, CACNA1A, OPRM1, FAS, GRM5, LPAR2, CTNND2, VLDLR, C1QTNF3, HEXA, PCDH1, SLC6A3, CACNB2, SRC, GRIK2, ITGB8, CACFD1, RYR1, OXTR, ZNF703, PLXNA4, MYO5C, SYT1

Column: srep19429-s4.xls-ldl-go-Unnamed_31
Caption: Supplementary dataset 3
Genes (58): NLGN2, CDH8, ARHGEF7, ATP1B1, JUN, CORO2B, SORBS1, PICALM, DOCK9, RUNX1, MYO5B, KCNN2, TPCN2, CPT1A, SHISA9, ITPR1, KCNJ5, GNAQ, ITGA3, GPX3, SLC10A2, ADAM33, CACNA1A, NR5A2, SLC29A1, GLRA3, FOSL1, GLRB, COL16A1, PRKCI, DHH, MEF2C, NRAS, ROBO1, TACR1, SOS2, GRIK1, DOCK3, KCNQ1, KLHL1, SCAI, VCL, NECTIN1, CACNA1E, FASLG, SRCIN1, CHRNA6, EPS8, MUSK, SCARB1, TMEM38A, ATP2B4, PLCB1, CHRNG, POU4F1, EPHA7, RAB8B, CDH18

Column: srep19429-s4.xls-ldl-go-Unnamed_32
Caption: Supplementary dataset 3
Genes (59): USH1C, CACNG4, MCF2L2, CACNB3, FGD4, NPC2, FGF2, APOL6, ITGA1, CLU, GRIK4, GHRL, SMAD7, RIN2, GRID2, MYO7A, CHERP, SLC17A7, MTHFS, FCN2, GRM5, PKP4, EPHB1, MAPK8IP2, ITGB4, MYH9, NGEF, KCNB1, GPR55, KCNK12, FER, RTN4, EPHB2, ITGAV, HEXA, PDLIM5, MYO10, ROBO1, CACNB2, NRAS, BMPR2, SPARC, SLC24A2, MAP2, SIPA1L1, ITGB1, HTR3C, C1QTNF7, NUMB, MMP9, PRKN, HACE1, CDH9, GABRA2, PICALM, KCNN2, KCNK6, ITGA8, BCHE

Column: srep19429-s4.xls-ldl-go-Unnamed_33
Caption: Supplementary dataset 3
Genes (58): CDH23, POU3F2, PRKCI, ITGAV, DOCK10, HTR1B, ABR, VCL, HRG, SCN3B, ADCY8, CACNA2D1, MTMR2, UNC13C, SHISA9, CDC20, KCNQ1, NUMB, VLDLR, SCIN, CADM1, CACNA1S, MAP2K6, ITGA8, GAS6, CAMK2G, CDH8, ADORA1, CHRNA6, PAH, DBH, COL4A4, GOLGA5, ITGB1, THBS2, PRKD1, SLC24A2, CPT1B, EPHA5, CTNND1, BMP7, ARHGEF2, GRIK3, DLGAP1, KCNB1, MPZ, OPHN1, PPP3CA, ITGB7, ITGB5, ARHGEF3, ITGAM, ABCA2, SHANK1, CABP1, CRHR1, KCNK3, CACNA1E

Column: srep19429-s4.xls-ldl-go-Unnamed_34
Caption: Supplementary dataset 3
Genes (60): DAPK1, ABCA1, PROM1, CHRNA6, AMPH, KCNJ5, COL18A1, SLIT1, ZNRF2, ABCC8, CACNA1S, OXTR, GRIN2D, PTEN, ARHGEF37, PVR, HCRT, CPT1A, CACNB2, AXL, CASP12, CACNG6, SLC34A2, CCDC88A, ITGA4, CADM1, SOS2, KCNK6, MPDZ, PRKCZ, GRIA1, MBL2, CHAT, KCNK3, MYO5B, CDH8, PKD2, DSG2, GNMT, EPHB3, FOS, CACNA1E, CACNA2D1, AIFM3, FLT1, SLC24A2, CAMK1D, GOLGA4, NPNT, GRID2IP, LAMA5, PEX2, KALRN, CYFIP1, JPH4, VEGFB, ITSN1, GRM5, GM2A, CNIH3

Column: srep19429-s4.xls-ldl-go-Unnamed_35
Caption: Supplementary dataset 3
Genes (57): VAV1, COL4A2, TLR1, ITGAV, NR1H3, CACNA1G, PKD2, KCNH8, P2RX6, NECTIN1, GRIN2A, CLN8, NECTIN4, BICD1, CTNNAL1, THBS1, HTR2A, ITPR3, KCTD8, ITPR1, COL21A1, MYH10, SLC22A4, AMPH, GAP43, ANO2, CHRNA6, THY1, FGD4, CHRNB3, EFNA5, CNR1, PDLIM5, KCNT2, DOCK2, NLGN2, HTR1B, TRPV5, ARC, SNAP91, CDH10, BAG1, CLDN14, ABCC8, WNT5A, SMAD7, NRAS, SPTBN5, APOL6, CACNA1B, ITGA7, PRAG1, NPC1, ALS2, GRID2IP, RASGRF1, MAP1B

Column: srep19429-s4.xls-ldl-go-Unnamed_36
Caption: Supplementary dataset 3
Genes (59): RASGRF1, SHC4, CDH10, ARHGEF2, PKD2, SYNDIG1, ITGA5, TCF15, PDE1A, SLC24A2, CACNB2, CHRNB2, STX1B, FGF2, CDH24, GRID2IP, HTR2A, KNDC1, KNG1, KCNT2, COL5A1, DLG4, MAPK8IP2, KCNA1, MS4A2, FOLR2, CAMK2D, PCDH9, HEXA, ALMS1, DYRK2, SVIL, ATP6V0A4, CPT1B, SYNGAP1, ARHGAP8, FARP1, POU4F2, SHISA9, KCNJ6, LIPC, AGRN, GRIN2D, NLGN1, ABR, RTN4, COL28A1, CACNG8, ACHE, CACNA2D1, CACNA1E, ITGA10, EZR, SCN1B, GHRL, LRP8, CTNND1, DOCK10, EPHB2

Column: srep19429-s4.xls-ldl-go-Unnamed_37
Caption: Supplementary dataset 3
Genes (56): ITGAL, CDH17, OPRD1, CHRND, CHD7, ITSN1, CHRM1, PTK7, GRIN3A, SLC1A3, AMTN, DISP3, DTNBP1, CAMK1, ADAM22, AVP, ADAMTS18, KCNAB3, TRPC4, KCNJ6, KIT, CACNA1S, SYNE1, CERT1, ABCA1, DYRK1B, COL2A1, ABCB1, ACTN1, VAV3, TGFB2, TBC1D10A, SCN10A, EXOC2, ACTN2, PPP3CA, CACNA1E, NBN, CDH15, KCNJ5, PVR, YWHAH, P2RX4, TGFB1, ITPR1, GRIN2A, PBX3, FKBP1A, ARHGEF3, CACNG3, NLGN2, CTNND2, CDC20, GRIN2C, CYP19A1, CACNG1

Column: srep19429-s4.xls-ldl-go-Unnamed_38
Caption: Supplementary dataset 3
Genes (55): HTR2A, KCNJ6, GNAI3, KCNA1, USH1G, GLP1R, BMP5, NPC1, OSBPL11, AIF1, P2RX4, FKBP1A, ARHGEF37, FMNL2, ARC, CAMK2A, NRAS, COL1A2, OPRD1, AXIN1, CD74, KCNV2, PARD3, CACNA2D1, EPHB3, SLC24A2, ABL1, GRIK1, KCNAB3, MYH9, CLDN14, RCC1, CAV1, KCNK5, OXT, PPP3CA, POU3F2, PKD2, CACNB2, HMGCR, HEXB, SLC11A2, GRM5, SRGN, RHOC, P2RX3, GNA15, NKX6-1, ADORA1, FMO3, FAT1, VAV1, RANGRF, C1QTNF1, NECTIN1

Column: srep19429-s4.xls-ldl-go-Unnamed_39
Caption: Supplementary dataset 3
Genes (54): KCNU1, CTNND2, ARHGEF28, HMX3, PARVB, ARHGDIA, TRPV6, SMAD3, VAMP3, DOCK2, GLRA3, OSBPL8, KCNE1, CACNA1E, KCNJ5, PRKCD, SEMA4D, SYK, MINK1, SLIT1, DPYS, ALS2, CACNA1S, SNAP25, SFTPD, IQSEC1, HTR3C, PLCB4, ATXN2, CDH20, GRIN3A, SYNPO, NUMBL, KCNQ4, SNCAIP, CAV3, LIPC, CLIC5, FGFR2, SLC24A2, NECTIN1, PTPRF, KCNK5, TRPV5, TNR, APOA5, LRP8, COL13A1, VEGFC, CHRNA6, MYO5A, HRAS, GLRB, FGD4

Column: srep19429-s4.xls-ldl-go-Unnamed_40
Caption: Supplementary dataset 3
Genes (54): MS4A2, CDH10, GHRL, UBE2V2, FARP1, MAP6D1, CACNA1S, BMP7, C1QA, ITGA11, NLGN2, CHRM5, CPS1, CACNG5, ARHGEF26, CTNND2, ATP11A, APOM, KCNB2, TGFBR2, DLG4, KCNB1, TMOD2, ADAM22, SLC29A4, THY1, GLP1R, CACNA1I, ARHGEF2, PDGFRA, RANGRF, CXADR, PICK1, CERT1, COL1A1, RASGRF1, RYR2, HGF, FAT3, GJA5, PIP5K1C, CHRNB1, ABR, ANTXR1, NLGN1, TH, WNT5A, PKD2, PPP3CA, NR4A3, GABRA2, NGF, KCNU1, ITGAV

Column: srep19429-s4.xls-ldl-go-Unnamed_41
Caption: Supplementary dataset 3
Genes (52): MTTP, CLDN16, PATJ, CNTNAP1, GFAP, ITSN2, SLC6A3, ITGAV, AMIGO2, WNT7A, PTK2B, CACNG3, KCNB2, EPHA7, NUMBL, TINAG, ADORA2A, TRPV5, RIPK2, CDH1, APOL3, AGRN, TRPV4, KCTD13, GCH1, GRIA4, HTT, CHRNE, CAV1, KCNN2, DLGAP1, TRPC6, TNR, RASGRF1, STRN, KCNA1, KCNQ3, ANG, SLC1A3, LANCL1, NLGN1, OSBPL11, CACNA2D1, C1QTNF6, JUN, KLK8, GNAI3, ACTN2, CACNG2, SERPINE1, VAV3, DOCK3

Column: srep19429-s4.xls-ldl-go-Unnamed_42
Caption: Supplementary dataset 3
Genes (54): CDK5R1, PLCB1, CDH2, ERBIN, PPARD, FBXO45, APLP2, ADRB2, COL17A1, CLIC5, LRP8, CHRNA6, CLN3, ADD1, SMAD7, VAV1, NLGN1, VAV2, A2M, OSBPL8, TMOD2, MPP7, TRPV5, EPHA4, ITGB3, PTK2, HTR3B, CDH7, MYLIP, BCHE, SLC24A2, FKBP1A, P2RX1, KCNK3, KCNQ3, EPS8, FGD5, OPRD1, HTR2A, HIF1A, KCNG3, CDK5, EPHB2, PARD3, RYR2, WEE1, CORO1A, CDC42BPB, COL8A1, SCN10A, DNM2, ADCY3, NLGN2, SLC14A2

Column: srep19429-s4.xls-ldl-go-Unnamed_43
Caption: Supplementary dataset 3
Genes (54): LAMA5, RASGRP3, SLC39A4, BMP5, SCN2B, MYO6, CTNND2, NLGN1, SHANK1, SLC12A5, GSR, CACNA1S, TRPM7, BDNF, DRD2, CADM3, BCHE, PDE1C, ITGA9, PPT1, FBLN5, ADRA1A, GRM2, SPP1, CD34, APBA2, CCBE1, LIPG, PREX1, GRID2IP, SIPA1L1, TNF, ACHE, CHRNA2, TBC1D2, ARHGAP5, EIF2B3, EFNB3, KCNV2, ITGB2, GRID1, IGDCC3, PARVB, DSCAML1, PID1, KCNT2, CHKA, TRPV6, DEFA3, FMNL1, GRIN2A, KCNG3, KCNMB2, HTT

Column: srep19429-s4.xls-ldl-go-Unnamed_44
Caption: Supplementary dataset 3
Genes (55): BCR, RHOG, BCAR3, TGFBI, CHRNB2, ITGA8, PCDHB15, CACNB3, CNTNAP2, EPHA3, TRPC6, ATP2C2, KCNJ6, BBS4, ARHGEF28, CABP1, SHC4, GAS6, PEX5L, COL20A1, ARHGEF38, KCNH7, CDH7, SLC1A3, PLCB1, ACTN2, PCDH8, PTN, ADNP, LIMA1, ITGB1, CDC42, PKD2, GRIK5, ALS2, TRPV6, CAPRIN1, PRDX3, SMAD7, ATP11A, FXYD5, SLC39A4, PRKAR1B, ADAMTS1, NPC1L1, GLRB, OXT, DLG1, RIN3, SLC24A3, MS4A2, RASGRF1, NCOR1, GJA5, TPP1

Column: srep19429-s4.xls-ldl-go-Unnamed_45
Caption: Supplementary dataset 3
Genes (53): KCNQ4, TRIL, SNAP25, CRHR1, CAMK4, ARHGEF7, GRIA2, GRIP1, KCNA1, CACNG5, RAPGEF4, ARHGDIA, CDK5R1, CACNG3, SPATA13, BCHE, VCAM1, SLC23A2, HTR2A, PATJ, SLC6A4, KCNAB3, EZR, GABRA6, CDH3, KCNMB2, SPNS3, CHRNA10, CHKA, PLCB1, NECTIN3, CACNA1I, ADD1, GHRL, MAP2K1, EPHB3, COL15A1, APOE, KCNMB3, DBH, ARHGAP32, ITGA6, C1QTNF3, HTT, PTPRK, NPY1R, APOL3, SYNE1, TACSTD2, GIGYF2, PAFAH1B1, NEUROD2, RIC8A

Column: srep19429-s4.xls-ldl-go-Unnamed_46
Caption: Supplementary dataset 3
Genes (54): EDN1, TULP1, TCF7L2, ID4, VLDLR, CABP1, TEC, KCTD12, ARHGEF26, DLG4, YWHAE, CFD, ATP8A1, AKR1C1, GRIN2C, CALD1, KCNJ14, ATP1A3, KCTD16, PLOD2, MCF2L2, PRKACB, RYR2, GRIA4, NTN1, MET, PTK6, CLCNKB, ADNP, FOXS1, CDH6, CACNA1I, NRIP1, SCN10A, UBE2V2, ATP1B1, ECT2, SLC30A8, CTNND2, OPRD1, CACNG2, RAMP2, MPP7, CHRNA10, FGFR1, LIME1, NID2, DMXL2, KCNH7, NPC1, TNR, FOS, ITGA5, MYO1E

Column: srep19429-s4.xls-ldl-go-Unnamed_47
Caption: Supplementary dataset 3
Genes (55): CDC20, TYK2, OSBPL3, FZD10, DOCK2, PSEN1, TXK, DRD3, PLEC, ANK2, SRGAP2, TDO2, ITSN2, KCNU1, CDHR3, KCNJ16, SLC1A3, SMAD3, KLK8, HIPK2, KALRN, LAMA5, CTNNA1, GRIN2A, COL16A1, ATP2B2, PLS1, PSEN2, CUL5, SLC8A1, FOXP2, TCF7L2, FCN1, SNCA, LRRC4B, SPOCK1, DOCK10, STAT5B, GLRB, NKX6-2, LAMTOR1, CRHR1, KCNB1, NPTN, ARHGEF11, TNR, PF4, HCK, LGI1, RYR2, CACNG2, KCNMB3, P2RX2, KCNV2, FKBP1A

Column: srep19429-s4.xls-ldl-go-Unnamed_48
Caption: Supplementary dataset 3
Genes (50): NGEF, NMUR1, KCNQ4, ILK, DLG1, CDH7, KCNJ14, POU4F1, WNT7A, CACNG3, TTK, GRIA2, ADORA2A, SLC6A4, BIRC5, ATP2B2, SIPA1L1, LGI1, HTR3C, FGD5, FOS, NCS1, CHRNA1, KCNK15, SLC8A1, GRIN2C, CTNNB1, CACNG2, DMPK, ITGA2B, CFHR4, APOC2, NLGN2, PTK2, SOS2, CHD7, MPDZ, NTN4, TRPV6, EPS8, ABI2, NF1, KCNH7, CRIPTO, GRIN2A, TNR, PPARD, SHROOM1, FGA, C1QTNF5

Column: srep19429-s4.xls-ldl-go-Unnamed_49
Caption: Supplementary dataset 3
Genes (52): OSBP2, CD300LG, KCNJ16, ITGA1, CHRNB2, PAK1, CHKA, JPH3, NCF2, TNNC1, CCM2, BEST1, NPAS2, CACNA1C, LRP8, SIPA1L1, ARF6, CHRNA4, FABP7, LDLRAP1, PDGFRB, DRD2, SMAD3, KCNB2, SNAP91, PTPRK, GAD2, BDNF, HTT, CDH22, FGD4, CHRM5, C1QL3, ARHGEF4, PPARD, CLCNKB, KCNK9, MADD, PSEN2, PLCB3, ARC, APC, COL17A1, SLC1A3, AVPR1B, SOX2, TGFB3, CDK5, TCF7L2, ATP2C2, SLC8A1, YWHAB

Column: srep19429-s4.xls-ldl-go-Unnamed_50
Caption: Supplementary dataset 3
Genes (53): SIPA1L1, KCNK13, FSCN2, CHRNB2, SHANK1, ACSL1, PREX2, PLCG1, KCNT2, CACNA1C, KCNK15, TNR, AFDN, JPH3, ARHGEF2, CPLX2, RAC3, NPC1L1, KCNQ3, RAB27A, EPHA7, MYO7A, SLC6A4, NPTN, PTK2B, HDAC2, PTPRZ1, C1QTNF2, CACNA1I, PRKCI, LCAT, CD47, ITGA5, MYO1A, SYNDIG1, SGK1, NTSR1, CHRNA4, PCDHB14, CAPRIN2, SNAP91, KCNB1, ARFGEF3, DGAT2, HTT, GLRB, TRPM7, GLRA1, SYNJ1, ALB, PREX1, MAP2K4, GHR

Column: srep19429-s4.xls-ldl-go-Unnamed_51
Caption: Supplementary dataset 3
Genes (50): ENPP1, SYNDIG1, ARHGEF2, PEX5L, GRIN3B, FBN2, GRIK2, NFASC, KCNJ6, DLGAP2, MYH11, OSBPL9, CACNA1H, TRIM27, POU4F3, CTNNA1, CSPG5, KCNK16, KCNG3, PLEK, NEUROD2, BAD, RNF10, DRD4, TH, ADCY4, PTEN, HOXD10, TRPC6, ATP12A, ARC, CACNG3, LHFPL5, DTNBP1, CYP7A1, MAPK8IP2, NLGN1, WNT3, TIAM2, PLEC, GRIN3A, CDK5, ITSN1, COL5A3, SLC29A1, DSG1, FSCN1, ARHGEF38, CACNG2, LGI1

Column: srep19429-s4.xls-ldl-go-Unnamed_52
Caption: Supplementary dataset 3
Genes (49): ABCB5, ACTB, BDNF, TNR, RHOH, CAMK1, DSG4, CD1D, ATP6V1E1, MALL, COL11A1, DLG1, DTNBP1, CACNA1I, RASGEF1C, SORL1, ITGB7, RYR2, KCNK17, SRCIN1, SGK1, NPC1L1, BCHE, SLC17A7, PEX5, SLC24A3, NTN1, MYO7A, ATP1A3, CACNG5, MMRN1, TANC1, TG, SPATA13, SYNGAP1, SMTNL1, PLEKHG2, LZTS1, ADCY6, MCU, NRP1, BCL11A, KCNK3, CNGA4, KCTD13, PTGES, SIPA1L1, ITGB8, ARC

Column: srep19429-s4.xls-ldl-go-Unnamed_53
Caption: Supplementary dataset 3
Genes (50): ITM2C, SPNS3, CACNG5, CLSTN3, S1PR4, COL17A1, SPTBN1, ATP2B2, ITGA5, CABP1, HTR3B, HTT, ARC, ITSN1, GLUD1, KCNK2, FOSL1, NAB2, RASGRP3, TNF, PTPRF, GRIN2A, ITPR3, ACTN4, TUSC3, ACTG1, CACNG2, COL14A1, SDCBP, APOL4, FRAS1, KCNT2, RAC1, EPS8, NGFR, SLC7A5, MAP3K11, KCNK9, CPLX2, ARHGEF17, LYN, TTN, ADAM10, FEZF2, GABRR3, KCNU1, ADIPOQ, APOA4, ADORA2A, ECT2

Column: srep19429-s4.xls-ldl-go-Unnamed_54
Caption: Supplementary dataset 3
Genes (49): FARP2, AFDN, PROS1, RAB11A, SMAD2, KCNH7, PRSS12, CADM1, SPP1, CFTR, NR3C1, ARHGEF11, PARK7, KDR, PTPRO, ADAM11, GRID1, SHANK1, PLXNA2, ADAM8, DVL1, SYNPO, KCNJ6, GRIN2A, MTOR, FTCDNL1, ATP8A1, KCNK13, RNF10, KCNA6, GRIP1, ATAD1, CHRNA10, PTEN, RCC1, CACNG2, CSPG5, SLC67A1, SLC8A1, CACNG7, EMID1, RASGRP4, PEX5L, OSBPL5, LRRK2, VPS16, NR2E1, HTT, IQGAP2

Column: srep19429-s4.xls-ldl-go-Unnamed_55
Caption: Supplementary dataset 3
Genes (47): SCN11A, LCP1, TRPM7, MAP2K1, PATJ, AMIGO1, VPS4B, MMP13, FGG, HMGCR, NGEF, TLX2, SYNPO, LILRB2, GRK2, OSBPL3, CFAP221, DOCK2, BCHE, SYNGAP1, KCNJ14, TNR, KCNAB3, BCR, KCTD16, HAP1, ABR, NFASC, ANO1, MTMR2, GM2A, NOVA1, ALDOB, TG, CUL5, CACNG5, PIP5K1A, CATSPER3, GABRA5, ITGA5, PTEN, CUL3, KCNK16, GRM3, KCNC4, ADNP, SYK

Column: srep19429-s4.xls-ldl-go-Unnamed_56
Caption: Supplementary dataset 3
Genes (44): MYH10, ARHGEF4, CFHR4, LRRK2, SCN1A, RAP2A, CORO1C, FCN3, TRPC6, SEMA4C, ABR, RAPGEF4, NTN1, ITGA5, PTK2B, FAT4, CFTR, KCNJ12, TNF, PRKCZ, SEMA7A, KCNK17, PLA2G10, CACNG5, OBSCN, GRIN2A, CPLX2, HRAS, PSEN2, VAV3, CTNNB1, DLG4, TTC3, KCNJ16, ACTB, CACNG4, PRKAR2B, FCN2, GLRB, HMBS, CRHR1, CACNA1I, INVS, GRIA4

Column: srep19429-s4.xls-ldl-go-Unnamed_57
Caption: Supplementary dataset 3
Genes (45): RIT1, DNM2, KCNK5, KCNMB2, MAP3K11, DRD2, STAT1, DBN1, KCNC1, POU4F2, DBNL, RAB11A, OSBP2, DRD3, VAV3, PSEN2, CALCR, KCNJ14, PCDHB13, GRIN2A, RYR2, MPDZ, INHBA, ACTG1, TUSC3, JPH3, CHRND, CHRNA10, ADAM28, VAV1, TMEM97, CHRNA9, NECTIN3, SMOC2, KCNK2, NLGN2, AGXT, TNR, COL4A1, GRIA4, TSHR, DNMBP, FLT3, PREX2, CSPG5

Column: srep19429-s4.xls-ldl-go-Unnamed_58
Caption: Supplementary dataset 3
Genes (44): SLC6A4, FABP4, CACNA1B, PRKCG, GRIA4, KCNU1, TIAM2, ABCB5, KCNA6, TRPV4, HMCN1, SLC24A3, CHRNB2, EFNA1, MYO15A, COL25A1, MYH10, RAPGEFL1, SYTL3, BCHE, OSBP, ADNP, CACNA1C, CHRND, ARHGEF28, PCDHGA1, AAAS, TTYH1, TH, GFI1, HMGCR, ACSL1, ALS2CL, GJC1, GRIN2A, SNAP91, ITGA3, EPHB6, NBN, ITPR3, PTPRO, PDLIM5, KCNC2, QRFP

Column: srep19429-s4.xls-ldl-go-Unnamed_59
Caption: Supplementary dataset 3
Genes (46): RAPGEF4, PTEN, STK16, CAMK2N1, KCNC4, COL6A2, SYNDIG1, ILK, MAPK8IP2, CHRNA4, AJUBA, CACNG2, COL4A4, TAC1, CD36, KCNJ16, TRPA1, JUN, SIRT1, PCDHGA10, FXN, DDC, PLEKHG2, EFNB3, PIP5K1A, VAV1, CDH6, EPHA3, OSBPL9, CRHR1, FGD6, ARC, HRAS, DNM2, MYO1A, PRKACG, ACTR3, ANO9, ITPKB, SIPA1L1, GABRP, TNF, CACNG5, KCNK4, CACNA1H, DOCK8

Column: srep19429-s4.xls-ldl-go-Unnamed_60
Caption: Supplementary dataset 3
Genes (43): FGFR1, SHC3, KCNJ12, GRIK2, DLG1, ITGB4, PTEN, PDE2A, DTNBP1, GRIA1, KCNG4, HTR3A, PSEN2, PTK2B, NRP1, SORL1, ARHGAP15, PALM, COMT, KNDC1, CHRNA4, SLC1A1, SYNGAP1, GRIN2A, DAAM1, FGD3, KCNB2, AKAP7, CLDN12, ROR1, CACNA1H, MCU, USH1G, RASGRP3, BEST2, CHRNA10, NEXN, WNT3, COL6A5, RAB11A, MYH9, SOAT1, MBL2

Column: srep19429-s4.xls-ldl-go-Unnamed_61
Caption: Supplementary dataset 3
Genes (43): HIF1A, KCNQ3, JPH3, SLC6A4, EMILIN1, ADNP, SERGEF, ASTN1, ITPR3, GRIK2, JUN, NTRK1, CUL5, RBSN, CDK5, NPC1L1, KCNC1, NECTIN3, KCNJ12, DRD1, HTR3A, GRIN2C, SMAD1, P2RX6, BCL11A, CACNA2D4, KCNK2, ARC, ARHGEF28, APOL4, ARHGAP1, BCAR1, CALD1, ARHGAP32, ARHGEF25, ACTN1, FLT1, DLG1, COL21A1, SYNGAP1, CORO1B, KCNT1, ATP10D

Column: srep19429-s4.xls-ldl-go-Unnamed_62
Caption: Supplementary dataset 3
Genes (44): NGFR, ABCC6, LRRK2, OSBPL5, UBR2, RAB11FIP4, GJC1, ARHGEF26, TLR4, KCNG3, ADAM9, ITK, CHRNA9, GRIA4, MYLK, LMTK1, EXOC4, CACNB1, CHRNB2, SHANK1, CACNG7, ARHGEF17, TH, CHRNA4, SLC12A5, ESPN, GNAQ, CALD1, ARHGEF16, GRIN2A, HSPA2, COL28A1, CRHR1, KCNC2, RABIF, MSR1, HMX3, KCNA6, PLA2G1B, KCNQ2, SOBP, ARC, HTR3B, ZNF703

Column: srep19429-s4.xls-ldl-go-Unnamed_63
Caption: Supplementary dataset 3
Genes (42): NET1, DSP, CACNG5, KCNH4, COLQ, CYFIP1, VEGFA, ITGB5, PSEN2, PDE1B, ADCY8, GRID1, GPIHBP1, JPH3, EPHA3, CHRNG, KCNK4, TULP1, STK39, PINK1, PARVA, JUN, CATSPER3, SHMT1, PTPRO, GOPC, NLGN2, UTRN, NFASC, FGFR4, VPS4B, ADNP, CACNA1G, RAPGEF4, SLC18A2, PEX5L, FYN, MYH9, RGL1, CACNG7, PTEN, CACNA1C

Column: srep19429-s4.xls-ldl-go-Unnamed_64
Caption: Supplementary dataset 3
Genes (41): GABBR2, VIL1, EMILIN2, SCARF1, EFNA1, FBF1, ABCB4, EDNRA, JAM3, SCNN1B, CNTNAP1, SYNGAP1, CHRNA4, ITSN2, KCNG4, SPOCK1, LYN, FGD2, CDH6, CROT, PRKAR2B, ANKRD27, KCNH1, RYR1, FARP2, SHC3, CFTR, PTN, PIK3R1, KCNG3, LIN7A, CACNG4, CCN2, SYNPO, SRR, GRIN2A, SYK, CACNA1C, NID1, SLC6A4, FGD5

Column: srep19429-s4.xls-ldl-go-Unnamed_65
Caption: Supplementary dataset 3
Genes (43): DPEP1, GSK3B, RIC8A, CLDN18, COL6A6, HIF1A, HEXB, DNM3, SLC30A6, GRIK2, AIF1L, CLN3, KCNMB2, AKR1A1, BCR, TRAT1, MYO1F, KCNC4, GRIK4, MGLL, MYO15A, IQSEC3, KRAS, COL2A1, LEF1, CREB1, KCNH7, CACNG5, KIT, PLEKHG6, CHRNA9, GRIA4, HPN, CYTH3, CEACAM1, KCNT1, RILP, KCNMB3, CLDN12, ATF1, ARC, ABCA4, NCS1

Column: srep19429-s4.xls-ldl-go-Unnamed_66
Caption: Supplementary dataset 3
Genes (41): PTEN, INHBA, LRRC7, ITGA11, DRD1, CACNA1H, SCN8A, TRPC4, ACTN1, PINK1, COLEC11, CHRNA10, TRPV4, GPR55, GREM1, ARHGEF12, GRIK3, RAPGEF4, CACNA1C, ANXA1, AGT, VASP, CHRNA4, CTNNA1, NDRG1, IGDCC3, ARHGEF26, LRFN2, MTR, SLC12A5, TH, LAMA5, SCN11A, CLK3, KCNH2, ATP1A3, KCNQ2, MBP, FUT8, RASGEF1B, CAMKK1

Column: srep19429-s4.xls-ldl-go-Unnamed_67
Caption: Supplementary dataset 3
Genes (41): PDE1A, TPCN2, ADCY8, HEXB, DST, TRPA1, TNK2, TPP1, MEF2C, TRIP6, ZNF703, PIP5K1A, KCNJ12, CNGA3, PTPRO, CARD11, GRIN2A, ARHGAP32, COL8A2, SCN1A, OBSCN, FREM1, ARFGEF1, ACTN4, OSBPL1A, GRIA4, ARHGEF10L, HRH1, CNIH2, SYNGAP1, PTK2B, PRKAR1A, CNGA4, HRAS, MCU, KCNJ2, ATP1B2, STX3, OSBP, TACR1, GGA2

Column: srep19429-s4.xls-ldl-go-Unnamed_68
Caption: Supplementary dataset 3
Genes (42): RPH3AL, KCNJ14, TANC1, GRIA4, JPH3, DNM2, ARHGEF39, TAL1, KCNC1, PDE2A, RGL3, DOCK8, COL4A3, GRIA1, SMAD1, ECT2, DLGAP2, ITPR3, KCNH4, CD36, GABRR3, SHC1, FGR, FOXP2, NCKAP1L, PAFAH1B1, MGLL, CALM2, KCNMB4, MARCKS, DRD2, DRD5, EGFLAM, DAPK2, APOL2, BCL10, PARVA, TRPC1, MBP, PDGFRB, NDRG1, PTN

Column: srep19429-s4.xls-ldl-go-Unnamed_69
Caption: Supplementary dataset 3
Genes (43): KCNJ10, FBF1, ERBB3, FOXS1, CHRND, ATP1A3, PINK1, FGD5, SCN11A, ADAMTS10, ITSN2, SCN2A, RIC8A, WNT3A, SERPINF1, RAPGEF4, COL1A2, GAS2L2, SOAT1, GRIK2, NCS1, CACNG7, WDR33, KCNH1, DBH, HTR1E, PPP3CC, P2RX6, GRIN3A, GRIN2A, LRRK2, PLEKHG4, HOMER1, PRKAR2A, DNMBP, UPK3A, FBLIM1, CACNA2D4, NPC2, SRCIN1, CACNA1C, RABGAP1L, CLDN11

Column: srep19429-s4.xls-ldl-go-Unnamed_70
Caption: Supplementary dataset 3
Genes (42): CHRND, AXIN2, HPN, DLG1, ANO5, SFTPD, ECT2, CACNB3, KCNJ16, PTK2B, PLOD1, KIFC3, LYN, CCKBR, GULP1, ITGA9, CACNB1, AVPR1A, GNPAT, ATP1A2, NOX4, TMEM38B, KCNC2, CYP4F12, CLCA2, CORO7, ZNF703, ALS2CL, IL1B, GRIN2A, HPGDS, STRA6, CYTH2, ADAM2, EPHA3, ATP10D, CATSPER3, CAMKK2, DLD, MYO5A, ARHGEF19, ATP1A3

Column: srep19429-s4.xls-ldl-go-Unnamed_71
Caption: Supplementary dataset 3
Genes (40): LAT, SERPINE2, PARD6G, CALHM1, PLA2G1B, UCHL1, PTK6, CHRNA4, DRD2, NR3C1, KCNH2, SRCIN1, CLDN18, CACNG4, FGD5, COLEC12, SCN9A, ARHGEF40, C1QA, GRM6, EFNA3, ARHGAP26, KCNK18, LRRC4, CORO6, HRAS, PDE1B, UBR1, MGLL, KCNK15, PDE5A, BMPR1B, CAMKK2, P2RX4, FGD6, MLPH, MEF2C, UPK1B, CACNA1G, KCNMB3

Column: srep19429-s4.xls-ldl-go-Unnamed_72
Caption: Supplementary dataset 3
Genes (39): UTRN, RYR1, RASGRP4, SCN8A, PPT1, MTDH, PKD2L1, KCNJ2, NF1, ITGA7, SLC30A1, ARHGEF18, SLC1A2, P2RX1, RAMP3, NKX6-2, SCN1A, NEFM, CLCN2, P2RY12, SYTL2, MYH15, PREX1, ATP6V1B1, VASP, GPIHBP1, ADORA1, JPH3, FOXP2, EFNA4, CHRM2, RAPGEF4, BDKRB2, UNC13A, FBN1, ERMN, P4HA3, CHRM3, SCN3B

Column: srep19429-s4.xls-ldl-go-Unnamed_73
Caption: Supplementary dataset 3
Genes (41): RAP1A, THRA, PTK2, ARHGEF5, SCARF1, GABBR2, KCNMB4, SERPINF1, MMP2, STX1B, DRD4, GRM3, KCNE2, CROT, LAMA3, CFTR, KCNK9, NGEF, CYTH3, KCNG4, RASA3, AVPR1A, INSR, F2R, MAP1B, RAPGEF1, STX1A, PPP3CB, C1QTNF6, DLGAP2, PRKAG2, TRIP6, GRIK2, GNPAT, SNTB1, HOXC10, PTPRO, FGD3, PEX13, RNF31, CHRNA9

Column: srep19429-s4.xls-ldl-go-Unnamed_74
Caption: Supplementary dataset 3
Genes (39): ARHGEF1, COL3A1, APOL1, KCNT1, SRCIN1, SERPINE2, HRAS, RIC8A, CFTR, KCNJ10, DLG4, C1QL2, ARHGEF38, GRIK2, RYR1, OCLN, TRIP6, IL1B, MYO5A, FER, TRPC4, CCKBR, SLC19A3, MEF2C, SEMA4C, ABCA4, KCNK13, CATSPER4, GRIN2C, TRPV4, KCNE1, COL17A1, EGR2, LINGO1, ARHGEF25, CLN3, KCNJ14, ARPP21, CLK1

Column: srep19429-s4.xls-ldl-go-Unnamed_75
Caption: Supplementary dataset 3
Genes (39): DSG1, TRPV4, KCNQ2, SOX2, PTPRO, UNC13B, NSF, SERPINE2, CYTH3, ALDH9A1, NF1, ACSL5, DAB2IP, FKBP1B, PDE5A, CACNA1C, JPH3, ARHGEF16, ATP2B1, MAP2K5, KCNK16, P3H2, LYN, TRPA1, ECT2, F2R, DLGAP3, ATP1A1, SPATA13, LRFN2, APLP2, IL1B, DCN, DRD2, HCN3, SRF, PRAM1, MADD, TF

Column: srep19429-s4.xls-ldl-go-Unnamed_76
Caption: Supplementary dataset 3
Genes (40): ENTPD1, CACNG7, RAC3, RNF6, GABRP, VGF, MBP, ARHGAP32, SPTBN4, EPHA4, CAMK1D, NOS2, KCNH4, KCNJ10, KCNK17, PRKCH, ANXA1, PDE2A, GRIK2, KCNJ16, TRPM8, SLC6A1, TMEM38B, ECT2, COL12A1, SHROOM3, SLCO2A1, KCNE4, GRIA1, UNC13A, ATP2A2, NEK1, SCN2A, NF1, NET1, ARL2, PREX1, PDLIM5, FBLIM1, ITGB1BP1

Column: srep19429-s4.xls-ldl-go-Unnamed_77
Caption: Supplementary dataset 3
Genes (41): MYO6, CHRNA1, DRD2, CACNG4, VCL, SYNJ1, ITGA10, GABRR3, GIP, CACNA2D4, SLC8A2, CCBE1, FGD2, CACNA1H, TRPM4, CIDEA, SPOCK1, NOTCH1, TRPC4, KCNH1, FER, GRIN3A, KCNK18, STX1A, TLR4, COL6A1, TAMALIN, GNPAT, APOL5, KCNG2, ATP12A, HTR3A, RGS14, THRA, SLC26A5, DENND1A, CAD, CHRND, CDH19, ARHGEF11, CAMK2N1

Column: srep19429-s4.xls-ldl-go-Unnamed_78
Caption: Supplementary dataset 3
Genes (38): SLC27A1, CHRNA9, CHST10, KCNS1, COL6A3, POU4F3, OSBPL1A, CDH24, GABRB2, GRIA1, MEF2C, PKD2L1, ARHGEF38, TPCN2, ATP6V0D2, NCS1, CACNB1, BICDL2, SKI, PARD6G, KCNH1, RASGEF1A, ERBIN, KCNK2, CDK5R1, CLCN2, CCKBR, NGF, PRKCD, GDNF, CADM1, OSMR, SLC30A1, LIMK1, ALDH1L2, TRPC3, EGR2, ARAP1

Column: srep19429-s4.xls-ldl-go-Unnamed_79
Caption: Supplementary dataset 3
Genes (39): GLRA1, TRPC7, CHRNA9, KCNC4, KCNK7, CLDN9, DRD2, SIGMAR1, AKAP6, MET, ADD3, ENPEP, PTK2B, COL20A1, P2RX4, STRA6, CHRNG, TRPC1, RCBTB2, LMTK2, C1QTNF9B, KCNA6, RUFY3, CACNA1G, CHRND, SCN9A, UNC13B, NGEF, APOL2, SERPINE2, P2RX6, NGF, DRD4, KCNE2, SPATA13, CHAT, RIMS1, DSC2, MTDH

Column: srep19429-s4.xls-ldl-go-Unnamed_80
Caption: Supplementary dataset 3
Genes (39): SCN1B, KCNS3, LAMA3, NPC2, DRD4, MFAP5, WEE2, ATP9B, ARAP3, PLEKHG6, GRIA1, IQGAP3, KCNE1, EXOC4, CDH15, NECTIN4, GRIN3A, WNT3A, HOXA1, SLC18A3, RYR1, TANC1, MINK1, SCN3B, SLC22A5, ERBB3, CACNA1H, GAPVD1, CACNG7, GAS6, LRRC4, UNC13A, NUMB, SERPINH1, ADRA1B, GABRB1, CARTPT, CHRNG, PFN2

Column: srep19429-s4.xls-ldl-go-Unnamed_81
Caption: Supplementary dataset 3
Genes (40): SYNJ1, CPT2, PSEN1, LOX, ADAM10, KCNK2, PPP2R5B, ZAP70, ADAM2, CYTH3, HCN3, CATSPER3, ECT2, KCNJ10, GPIHBP1, KCNH2, KCNC3, VGF, ITGA6, ARHGEF12, NF1, TRPV4, GOPC, CSF1, FOLR3, STX1A, GABRA5, FOSL1, ARHGEF4, GULP1, RAPSN, MYO1E, GRIK3, LAMA1, PDLIM5, DVL1, NECTIN1, UNC13A, SLC11A2, IPO5

Column: srep19429-s4.xls-ldl-go-Unnamed_82
Caption: Supplementary dataset 3
Genes (38): RAF1, IQCB1, DRD2, CDH1, CHRM2, BIN1, ATP1A4, SNCG, RAPGEF2, CACNG4, DSG1, NRP2, HSPG2, CLCA4, SLC24A1, MEF2C, OXTR, DRD3, CACNG6, KCNJ2, SRCIN1, TRPC4, GABRB3, LIN7A, DRD4, NGF, SEMA3A, EGR2, STRN, GRM3, BTG2, KCNA6, COL7A1, F11R, RAPGEF3, KCNIP2, IL23R, GIP

Column: srep19429-s4.xls-ldl-go-Unnamed_83
Caption: Supplementary dataset 3
Genes (38): IPO8, DENND1A, CNGB1, SLC30A1, ARL2, APOD, TEK, RYR1, KCNA10, KCNE4, PREX2, RHOC, CACNB3, MLC1, TNFRSF12A, ATAD1, LYN, COL15A1, DNM3, RGL2, GAL3ST1, CACNG7, GNAO1, BDKRB2, SFTPA2, ERBB3, MYH3, CDH2, ARHGEF11, GRIK4, GRIK3, SLC39A6, UNC13B, KCNC4, CBS, DRD4, PICK1, MAPK8IP2

Column: srep19429-s4.xls-ldl-go-Unnamed_84
Caption: Supplementary dataset 3
Genes (38): PRKAG2, CALHM1, ADORA2A, EGR2, CTHRC1, CDH16, ARHGEF10L, TPCN2, NEFM, DLGAP2, ABCA5, GJB2, TIAM2, CARTPT, KCNC4, EEF2K, KCNS2, RAB3GAP1, ACHE, GRIK3, ATP4B, CATSPER3, DPP4, KCNJ10, PLOD2, RAB8B, TP53RK, NGEF, SCN8A, AMIGO1, TLR6, NTAN1, CHRNB2, KNDC1, LRRC7, ATP2B1, TRPV1, TANC1

Column: srep19429-s4.xls-ldl-go-Unnamed_85
Caption: Supplementary dataset 3
Genes (38): VGF, PFN2, APOL1, KCNK18, HCRT, EPHA8, LRP6, PLEKHG2, CHAT, TMEM37, P2RX1, DRD2, PCDH17, SRCIN1, EP300, ARHGEF39, MTDH, SEMA4C, GIPC1, KCNN1, NUMB, PPP1R1B, ADIPOQ, TRPC1, NGEF, FCN1, GRIN3A, RYR1, CDK5, FBXO8, FOSL1, KCNG2, GABRP, KCNJ12, BCL2, NUP153, INSR, ATP2A2

Column: srep19429-s4.xls-ldl-go-Unnamed_86
Caption: Supplementary dataset 3
Genes (38): GABRA5, SHANK1, ADRB2, DRD4, TEC, BNIP3, MSR1, P2RX3, KCNC1, CLSTN3, SOD2, COLEC10, NEUROD2, ARHGEF4, F2R, KCNC4, ACSL5, CDH24, ERBB3, GRIK4, CACNA1B, STRN3, PCDHA1, KCNE2, KCNS1, HCRT, NF1, RASA3, OXTR, GPC1, AMIGO1, C1QTNF5, LINGO1, RANBP10, KCNN4, SLC8A2, VCL, POPDC1

Column: srep19429-s4.xls-ldl-go-Unnamed_87
Caption: Supplementary dataset 3
Genes (37): CACNA1G, DBNL, ADAMTS1, SLCO2A1, CADM1, PSD4, GRIA1, PRKAR1B, KCNG1, GABRP, CHRNB1, PLEKHG4, RAB3D, COL5A2, STRN4, GRIN3A, GIP, PANX1, SCN4A, SMAD4, CNIH2, SCN2A, CDH15, YWHAH, ATAD1, SCN8A, GRM3, PDLIM5, KCNK7, PITPNA, CATSPER4, RNF6, HCK, RAB27B, SLC30A5, GIGYF2, SCRIB

Column: srep19429-s4.xls-ldl-go-Unnamed_88
Caption: Supplementary dataset 3
Genes (36): HTR3A, SLC1A4, GABRR2, SLC24A1, TRPV4, HCN1, CHRNA9, TPCN2, KCNC2, FKBP1B, NECTIN1, ACSBG1, CILP, RAMP1, ARHGEF17, SLC30A1, NOS2, TNK1, PLTP, DLG4, APOL5, YWHAH, PIN1, GDNF, TANC1, SFTPA1, CAMK2N1, SCNN1B, KCNE1, GRIK3, CLDN9, CACNG8, DGKI, ARHGEF19, PREX2, FBXO45

Column: srep19429-s4.xls-ldl-go-Unnamed_89
Caption: Supplementary dataset 3
Genes (37): HOMER1, FICD, CAMK4, SCN1B, CHRNA9, KCNS3, COL9A2, WNT11, TPCN1, TRPC1, IL10RB, MAP2, KCNJ18, GCHFR, OBSCN, RAB11FIP3, LIMK1, EGR2, ADORA1, KCNC4, SH2D3C, GRIA1, SLC27A1, SCN3A, SCN9A, DPEP1, NECTIN4, GDNF, CHRNG, PPARG, RIMS1, ODAM, LZTS1, ARHGEF40, VPS13A, TRPM8, CHRNB1

Column: srep19429-s4.xls-ldl-go-Unnamed_90
Caption: Supplementary dataset 3
Genes (35): PIP5K1C, KCND2, C1QL3, KCNC1, NTAN1, GRIN3A, ADCY3, SCN3B, FARP2, KCNC3, TIAM2, NGF, TRPV2, TRPM4, PFN2, SCN7A, DRD2, KCNJ9, STRN4, SCNN1G, SIGMAR1, CHRNG, C1QL4, ITGA6, CLK2, ARHGEF18, KCNH2, RANBP3, PLB1, SCRIB, RUFY3, EPHA4, HPN, DRD3, FASN

Column: srep19429-s4.xls-ldl-go-Unnamed_91
Caption: Supplementary dataset 3
Genes (36): SLC11A2, PKN1, CACNA2D2, TRPC3, C1QTNF9, CHRNE, CDH1, DRD3, NHERF1, GIPC1, CHAT, TAMALIN, AXIN2, KCNK4, SLC9A8, NGF, ERBB3, OLIG2, PJA2, ATP9B, PSD, LAMA3, HCN3, ZAP70, KCND2, NF1, ADRB1, ARHGEF5, EIF2AK3, HEG1, SCN2A, NUMB, SEMA4D, EPHA4, ATP2B1, CAV1

Column: srep19429-s4.xls-ldl-go-Unnamed_92
Caption: Supplementary dataset 3
Genes (36): SLC1A2, ANO10, SLC39A3, KCNH3, PLEKHG2, P2RX1, SLC9A4, GABRA5, FIG4, CACNA2D4, C1QTNF8, KCNIP2, EWSR1, SHARPIN, SLC8A3, CACNG1, HCRT, TPCN2, STX12, AXIN2, F11R, CRHBP, NOS1, GOPC, NRP2, CDC42EP4, GRM3, CAMK1D, P2RX4, BCR, CDH2, C1QTNF2, ARHGEF1, DYRK1A, CPT2, DRD4
